Paper: PMC11401717
Source: Rummagene, which extracts columns of genes from supplementary tables. Genes are given as human symbols even where the study used another organism, and not in the table's order.

Column: ECAM2022-8020182.nxml-Table_1-Gene
Genes (41): ADRB2 AKT1 AR BAX BCL2 BCL2L1 CASP3 CASP8 CASP9 CCND1 CDK2 CDKN1A EGF ERBB2 ESR1 ESR2 FOS GSK3B IL10 IL6 JUN MAPK1 MAPK14 MMP1 MMP9 NFKBIA NOS2 NR3C2 PDE3A PIK3CG PPARG PRKACA PTGS1 PTGS2 RB1 RELA STAT1 TGFB1 TNF TP53 VEGFA

Column: ECAM2022-8020182.nxml-Table_1-Gene_1
Genes (41): ADRB1 AHR APP ASS1 BIRC5 CCL2 CCNA2 CHUK CXCL8 CYP1A2 CYP3A4 FDPS GRIN2A GRIN2B GSTM1 HMOX1 HTR1A ICAM1 IFNG IGF2 IGFBP3 IL1A IL1B IL2 INSR IRF1 MYC NFE2L2 NR1I2 NR1I3 NR3C1 PIM1 PPARA PRKCB RUNX2 SERPINE1 SLC2A4 SPP1 TRAF2 VCAM1 VDR

Column: ECAM2022-8020182.nxml-Table_1-Gene_2
Genes (40): ACE ACP1 AGTR1 ANXA1 CALCA CD44 CYP19A1 FASN IKBKB INS KCNJ1 KCNQ1 MAPK8 MTOR NHERF1 PDE1A PDE1C PDE2A PDE4A PDE4B PDE4C PDE4D PDE7A PDE7B PDE8A PIK3CA PIK3CB PIK3R1 PLA2G4A PPP2CA PRKAA1 PRKAA2 PRKAB1 PRKCD SAA1 SCNN1A SLPI TAT TLR7 TYR
